Paper: PMC6011184
Source: Rummagene, which extracts columns of genes from supplementary tables. Genes are given as human symbols even where the study used another organism, and not in the table's order.

Column: 12953_2018_Article_140.nxml--Gene_name
Caption: Among 149 DEPs, 78 and 71 proteins were significantly up-regulated and down-regulated in the FGFR**2**  Top 15 decreased expressed proteins in FGFR2 overexpressing osteoblasts compared to controlTNNI3MBHTRA1ZNF574FN1FGBLMCD1EDIL3MYL3FGGLOC102724023CDKN1AUTYDCDKBTBD11
Genes (15): UTY, EDIL3, LOC102724023, CDKN1A, ZNF574, FGB, LMCD1, MB, MYL3, TNNI3, DCD, HTRA1, FN1, KBTBD11, FGG
